Paper: PMC11251819
Gene lists read by software from the paper's tables and supplementary files (Rummagene). Names were converted to human gene symbols, whatever the organism studied; row order is not kept.

Column: jvms-86-712.nxml-Table_1-Gene
Genes (5): GAPDH IL6 TLR2 TLR4 YWHAZ
